Gene lists read by software from the paper's tables and supplementary files (Rummagene). Names were converted to human gene symbols, whatever the organism studied; row order is not kept.

Genes (5): C2, C3, C4A, C5, C6
Column: 41467_2024_45359_MOESM7_ESM.xlsx-Figure_1-Unnamed_7

Paper: PMC10844192
